Paper: PMC7483052 (part 3 of 4)
Source: Rummagene, which extracts columns of genes from supplementary tables. Genes are given as human symbols even where the study used another organism, and not in the table's order.

Column: 41422_2020_412_MOESM15_ESM.xlsx-DEGs_in_bulk-seq_data_of_heart-Unnamed_1
Caption: Supplementary information, Table S6
Genes (705): BCAS1, BST2, LCN2, UCKL1, MZB1, FOSL1, TPRX1, BATF, FZD10, EVA1A, TNN, MATK, LARGE2, CDK6, HAPLN1, NRTN, VSTM4, COL14A1, PSD4, JPH3, ACLY, ACTG2, ADAM18, WDFY2, SCD, SIX1, PTPRF, CYP4F11, IFI27L2, POPDC3, EMILIN1, TF, ADAD2, NXPH2, IL13RA2, NMRK2, CD248, ADAMTS7, TSPAN2, ZNF774, SLC10A6, CLDN1, PDE1B, HEY2, CTSW, MYLK3, CHRNA9, IRF4, ZNF550, LYPD6B, SLC9A3, PTCHD1, MYO16, UMODL1, RADX, FAM167B, SUSD4, MFAP4, TMEM35A, NR4A2, ELAPOR2, OLFML3, RNF168, PI15, CYB561A3, PNLIPRP1, RAD51, LIMA1, AREG, CXCL14, PCDH10, PIANP, GJD3, COL22A1, LRRC10B, ARHGAP45, CAPG, DNAH6, DGAT2, FAM89A, AQP3, RASGRF2, HAPLN3, CAPN6, NKD2, SYT7, ITIH1, POU2AF1, IL2RA, RIMS2, MATN1, GDNF, GPD1, GSTM1, MT1F, RAD51AP2, PCDHB3, CEL, NFATC4, GPER1, TRAF3, GZMB, ZP1, BEND6, GLI1, HOOK2, SHC1, IL4I1, CYP1B1, NRIP3, TRABD2A, CIDEA, ANGPTL8, FBP1, LAMB1, AFMID, FASN, PTGS2, AARD, GRIA4, FCGR1A, RIMS4, WIPF3, TMEM217, FBXO16, GLIPR2, TMSB10, COL1A2, FOXF2, EPHX4, DMRT2, MYBPC1, ERRFI1, TNC, LXN, CDKN2B, CR2, LRRC30, DKK1, AOC3, MAGEL2, PDLIM2, PPP2R2C, EFCAB8, APBA2, S100A6, HES5, SDC1, ZBTB34, MAP6, TMEM255A, MYL2, NALCN, MIOX, TTPA, CPT1B, ABCA4, PTGES, AK8, REEP2, BDKRB1, HYKK, BCL6, TIPE3, ERFE, TOX2, SULT4A1, INHBA, SEMA5B, PPP1R14A, CGREF1, C1orf54, CADM3, LRRIQ4, AOC2, OLFM2, CACNA1A, CD44, ZNF589, SLN, EMP3, NFKBID, SLAMF6, USF3, CYP4B1, TRIM36, SDS, MOXD1, FAS, ARHGAP22, IGSF1, SLC30A8, CIT, ARHGAP20, PNPLA3, RUNDC3B, ASTN2, SCNN1B, TEX9, PLEK, LYZ, TNFRSF13B, ADISSP, NR4A3, MCTP2, S100A2, PLD6, CPT2, GABRA2, ITLN2, SRGAP3, KLF14, PHGDH, PLIN1, UTS2R, PLAT, TDRD5, BRINP3, SDF2L1, KRT80, DNAJC6, MUC13, FBXO41, SLC39A12, CCDC122, PSD, MAL, SLC8A2, GAS2L2, LRRC74A, C20orf96, PACSIN1, C2orf80, SLCO6A1, PHACTR3, CPXM1, THEM6, ZBTB37, PANX2, HROB, SPMIP6, FXYD5, MYOC, ATF5, PCP4L1, CEP15, MDFI, PDCD1LG2, PF4, TP63, NRCAM, CETP, NOTCH3, NFIL3, GRIP2, NEFH, F2RL3, CD22, SELP, CLEC12A, SNAP91, SLC2A5, SASH3, APCDD1, NKX3-1, FAP, B4GALT4, MAPK10, CSTA, SLC24A2, EFEMP1, IGFN1, C1QTNF4, NOS2, FGFR2, SESN1, SH3BP1, FXYD3, N4BP3, RNF212, EHF, TCEAL7, POU2F3, MGST1, NKG7, C14orf39, CHD5, FAM151A, TFR2, CD80, TMEM71, IGFLR1, HCLS1, ZNF683, CRB1, CEP126, NR2E1, EYA2, RELB, FGL1, AMPH, ALX1, FAM162B, ZNF703, SLC25A1, SFXN2, SLC12A3, TAT, PGCKA1, YBX3, FBXO2, VIT, GRIA3, TMEM198, ADRA1D, ARMH1, ZAP70, MYOT, TRAT1, MYADML2, IL1RN, KL, OPRL1, SLC24A3, MGP, DHRS2, GPR183, LRP1B, STRIP2, GSC, LHB, MMP3, IL2RB, PLK2, CYTIP, RFX4, PODXL2, LYPD1, RPL37, GYG2, PRRX1, CYTL1, GASK1A, HIF3A, S100A9, SARDH, PCLO, MAMSTR, TPD52L1, ACTG1, FITM1, CILP, GPSM3, IGF1, BMAL1, SHCBP1L, ADAMTS9, GRIK4, NUPR1, ADGRV1, SCTR, SEMA4F, MRGPRF, FAIM2, VILL, CCN5, CRB3, ACE2, NR4A1, TRIB3, PSMB9, TPSD1, SLC5A12, FOXD1, ANKRD2, EGR2, PRSS33, LEP, TWIST1, NELL2, KCNK7, RAB36, RIPOR3, CIDEC, DMRTA1, COL1A1, TMEM52, CNTN1, OSBP2, EXTL1, ORAI2, LVRN, CHODL, SLC2A6, PRR5, MPP4, CCNA1, DNASE2B, SIRPG, LPAR2, TGFBI, SLC7A11, RAG1, CCDC192, POLE2, DEFB124, SLC22A3, LMO3, SEL1L3, RUNX1, GJC3, KNDC1, DCAF4L1, NICOL1, TBX21, PIM1, PPARG, OLFM1, FOXD2, BUB1, AASS, BTNL8, CLVS2, HSH2D, CLCA2, PLA1A, ASPHD2, IRGM, MARCKSL1, ARSJ, KIAA0408, ADAMTS2, CXCR4, LIPE, IRF1, HLA-DPB1, CHAC1, TAGLN, FAM3D, IRX2, SLC2A12, TPK1, PC, GFI1, UBD, FZD2, PIGA, CD83, HOXA1, TMEM54, GNAT2, JCHAIN, CD9, MAP3K7CL, LRP2BP, CORO1A, PTK2B, CFAP300, THBS4, EHD3, TNFSF13B, PCYT1B, STK32A, ENTPD3, BANK1, WNT8A, ASPHD1, NCCRP1, KLHL11, BCL6B, FMO2, CCDC24, GRIA1, ANKRD24, PSD2, GEM, GABRB3, SH3RF2, CCL2, BDH1, RFX8, GBP3, FCRL2, KCNF1, AEN, SDR16C5, DMGDH, LMTK1, DRAM1, XKR5, NEDD9, TREML2, SH2D1A, SYNE4, NKPD1, DNAJC12, PTHLH, OMD, GDF3, MT1X, CNN1, FCN2, ESM1, NGEF, RGS7, GDF15, ELOVL7, PRSS8, PDIA4, RARRES1, PSKH2, BIN1, E2F1, NPPC, FCHO1, NRXN2, WDR62, PAMR1, AMH, HAL, RNF112, CUX2, CNTNAP4, SLC17A7, DBI, CDT1, SLC25A26, SUOX, PNMA3, JAKMIP1, PRUNE2, GCGR, LGALS12, LY6H, GALNT9, SMIM18, FRMPD2, ST3GAL5, PSME4, PLA2G2C, ACVR1C, COQ10A, CPAMD8, EGR3, PSMB8, SHTN1, ADGRB1, ITGAD, AACS, NCR3, SRXN1, TRARG1, WNT10A, FAM20A, C3, WFDC1, DRC1, CTXN1, LTF, ALDH1A2, JMJD7, DTX1, GCSAML, AK5, SLITRK1, ABCA6, SYT14, C1orf115, EFHD2, PTH2R, HABP2, MSC, ANGPTL5, TSC22D3, ABRA, IL24, F5, IL15, CCL19, CDKN1A, SLC7A10, ZFHX4, PCBP3, ANXA1, GALR1, RAC2, EAF2, TMEM233, BMPER, PDE6A, SGK2, SRSF12, RAB6B, KLF15, G0S2, TMC5, PAK1, RPP25, COXFA4L2, DAPL1, SPNS3, CD52, WEE1, PON3, TENM3, MTHFD2, FGF18, SPON2, CASR, RBP4, MESP2, ARPC1B, C14orf132, SMOC1, TMEM92, BNC2, HUNK, IL34, VMAC, NELL1, PLA2G2F, FGF6, SLC6A11, RBM11, FST, ARRB1, NTMT2, ADAMTS16, PCDH12, JAKMIP2, TMC4, PAX8, CAMK4, PSTPIP1, AP3B2, CEMIP2, KIF27, CNGA4, HGF, FBXO43, KCP, SELENBP1, LY9, APOL6, BMPR1B, TMEM37, GPAM, ESR2, SLC6A9, CLIP2, UCHL1, CUBN, TFPI2, DPP4, ALLC, PARP11, IFNE, ZNF30, PLD5, LYNX1, DUSP5, SYNGR4, RIC3, CLSTN3, MESP1, SOX11, SELL, TAFA4, CYB561D1, CEP85, S100A4, SLC7A13, MAOB, MANEAL, MYO3A, USH1G, NUTM1, PLIN5, NCS1, EDIL3, SBK2, CSMD3, TNIP3, TEX50, ACTA1, APLNR, ENO2, MYH7, ANGPT4, IGFBP4, CIMAP1A, CHRDL1, GLB1L2, SALL4, GATA5, ZNF804B, SHD, SCNN1A, ATP8A2, APOBEC3C, SPOCK1, DYSF, BHMT2, B3GNT4, HBB

Column: 41422_2020_412_MOESM15_ESM.xlsx-DEGs_in_bulk-seq_data_of_aorta-Unnamed_1
Caption: Supplementary information, Table S6
Genes (2200): PTGDS, ALLC, GBP3, TUBB2A, KIAA0319, UFL1, MYO9A, RSPO1, GALC, SACK1D, ATE1, SHOX2, ARHGAP45, AJAP1, ACO2, UHMK1, TRIM14, ACTRT3, HLA-DMA, OLFML3, DENND2B, DTX3L, CDC34, APH1B, TMEM160, E2F3, HSPB6, SLAIN1, SLC25A34, RAB44, ADORA2A, HGF, GARNL3, RHBDD3, KIF3B, TRPA1, TMUB1, BIN2, QPCTL, IGSF21, GPD1L, NXPH4, ENPP4, ADRA1D, SVEP1, KLHL20, IFIT2, PIK3CG, PER2, ASB2, ENDOU, CTNNA3, CNN1, RBP2, SPEF2, TSPAN12, AGTPBP1, PRDM1, G2E3, GPNMB, BCAT2, PTPRS, ARHGAP18, SULT1E1, NPC2, MYL6B, CYP19A1, SLA2, ANKRD9, AGMO, DYRK1B, TAF1D, PFDN5, NCF4, SYDE2, HLF, STYXL1, CNTN1, SSR3, PPL, ESM1, AMER1, HAUS6, CLBA1, FAM167B, ATP5F1D, VWA1, PPP1R3B, PIGT, TNFRSF11B, LYSMD3, HDGFL2, CCDC85B, BTN3A1, ZAR1, C1QTNF4, ATP6V0C, P4HA1, TAMALIN, LAMB2, MTDH, LPL, CBLB, NTN1, HJV, DSG2, MAL, CSGALNACT2, APOL2, ALOX5, BARHL2, ST6GALNAC3, COL10A1, SORBS2, SRC, GABRR1, SASH3, LEF1, COL5A3, CCL22, TRIM45, ADAP1, STAG3, ZNF438, RNF180, PEAK1, MMP13, HPDL, NECTIN1, ZNF521, NEFM, KLHL42, SPI1, RNASEL, ESAM, PPP1R3A, PGPEP1L, INSL6, CRB3, GGN, AK1, TSC22D2, SYT7, UNC13C, TMEM190, ZNF837, TNS3, SHOC1, WDR5B, PDE10A, KDM5A, CD84, TIMP2, UTP15, IFIH1, MAPK4, CCNG1, MVD, TAFA2, ST14, FAM187B, CXCL9, SDC3, SPMIP8, SYT12, FAS, KLHL23, PRR36, GATA2, HSPB1, ANP32E, RAB3IP, CAMK1D, EOGT, SH2B3, TH, EVI5L, RHOB, SLC5A3, HAAO, DES, APOBEC2, VPS26A, CD40LG, GPC4, CCDC42, FZD2, CHST15, GAB1, RGS16, MIB1, BTBD16, STRA6, LCLAT1, NPNT, ELAC1, CD83, FAM50B, DAPP1, RUNX1, DUSP15, S100A1, C11orf96, AGTR1, FSCN1, AJUBA, FGF10, ZMAT3, SPEM1, JRKL, TOX2, TNNI2, NKAIN1, CD274, MAG, BRAF, FERMT3, MRFAP1L1, EIF4E3, FABP3, PDK4, FAM177B, B3GNT7, POR, STAP1, APBA3, SRCIN1, SAMSN1, CDS2, IL18RAP, OGFRL1, GRIA3, TNFSF4, HOXB3, IFI16, CSTA, IRAK1BP1, USP2, TFPI2, TP53I13, ATP13A5, CYP7B1, CD109, IL7, SLFN5, ARID3B, FKBP6, CLSPN, TMEM80, CEBPB, PTPRE, POU2AF2, SPTLC2, ZBTB37, ANKRD13B, TYROBP, PTBP3, TRPC4, GIMAP7, CALHM5, CASQ1, KIF5C, CNOT6L, SYTL5, ACP2, TECR, CASQ2, GRIN2D, ASXL2, TRAF3IP3, GPC1, IBA57, ACTB, CKB, RNF207, RNF208, CARNS1, APOBEC3H, CLEC1A, KLK8, NUAK1, GIMAP6, MGARP, LOXL4, MIGA1, MYCT1, ZNF609, SUSD4, DDB2, C8orf82, NRG1, ACE2, MMP19, LEPROT, STAB1, SCAF1, CDKN2B, MINDY2, KCND2, GPR162, GRM7, CACUL1, ADSS1, TMEM164, MINAR1, KCNJ15, ZNF770, COMP, KCNAB1, RADX, RGMA, TRMT10A, SORD, MAP9, EDN2, WNK2, RAPGEF3, HSD11B2, MSX2, IGF2BP3, MAST1, NLRP6, CXCR1, ATP12A, ADGRG2, HLA-DPB1, SRSF8, TRAF4, RCOR2, GALNT5, TRAPPC6B, OPALIN, SELPLG, GPR107, COL4A2, STARD8, BCAT1, KSR1, FBXW5, PAIP2B, FGD4, LPCAT2, LAT2, ICAM1, TIFA, ETV4, FAM171A2, ITPRIPL2, PAH, MTX3, ANGPTL2, SLC16A11, CASP1, ATOH8, FEN1, OSBPL10, TREM1, ADRA1A, TMEM245, CD93, ACAN, CTNND2, RAPH1, PTX4, SLITRK6, SLC8A2, RNPEPL1, GMFG, HSD17B6, MAP2, CNTN2, TRIM9, ABCC4, IRF7, EHD3, TFF1, NFAM1, RSAD2, DACT1, CECR2, THAP8, DHCR7, KLF12, PAPPA2, CFH, MRGPRF, CHST8, PRR16, IFT56, LPGAT1, PLAC8, PODXL, SFRP4, VASP, MGAT3, LGI3, LST1, AVPI1, POU2F2, MARCKSL1, GDAP1L1, SYK, ZNF771, ARB2A, TSPAN6, LMO7, SLC17A3, ARHGAP9, TEX50, ZDHHC19, TLR3, SERPINA1, NDP, ADM, VSIG4, EXOC3L2, ECHDC3, FGF1, PIR, PGGHG, MS4A2, ANXA3, VIPR2, ECRG4, CRISP3, AK5, MCL1, FANCB, ADGRF3, EGFL7, IRF1, ENTPD7, COMMD5, BTN2A1, SAMD9, IGSF11, CDC42SE1, ITPRID2, TUBA3E, CD74, IFIT1, GDF7, CHRNA1, MYH6, PPP1R1A, ALDH1A1, PER1, ERBB3, KDM1B, HSPBP1, KYNU, ITGA6, LAMP5, TNNI3, TNS1, TAOK1, RNF175, ECH1, CSF2RB, NCMAP, ALKBH6, GREB1L, ENPP3, RGS7BP, B3GNT2, PERM1, SNTA1, MYL9, BCL2L1, LYRM7, ENAH, PLXNB3, CCL2, VAT1L, SPRED1, LRRC26, IL1R1, ZNF358, SLC26A4, CLDN11, SP140, WDFY4, ALDH1A3, SNAPC2, MANEAL, SORCS2, RFLNA, FCHO2, VCAN, TBX19, SLC67A1, ZNF784, VEGFC, WDR17, UTRN, TMIGD3, CIITA, GPSM3, ADAM9, VMO1, CYP2J2, WIZ, CAP2, RAB17, ASB16, ARC, RASSF9, TENT5B, SMIM10, SCN1B, SLFN11, KCNS3, CD48, DDX25, CTSS, TIAM1, VAMP4, KCNJ11, ZNF574, CELF2, PRRT3, PGR, ATL3, MPZ, ZYX, TNIP3, FGR, PIGK, MRAP, NPFFR2, JUNB, QPCT, FAP, CFAP43, RNF182, SERPINF1, CCDC83, PIGR, DSC3, NEK6, GSTM1, SMAD7, TFPI, VPS41, ZNF787, TPRN, PLEKHF2, SLC6A6, PARP11, C3, GCA, PGGT1B, PPDPF, TNFAIP3, NCBP3, RBM47, FBXL22, MTURN, PGPEP1, DZIP3, ANGPTL4, ITGBL1, CCDC185, SYNPO, PARD6A, ANAPC1, C21orf58, ATXN1L, SP100, PIWIL1, ABCC6, CALHM6, PDZK1, IFT54, RASSF5, ERC1, DLEU7, ZNF148, KCNH2, MYBPH, PGAP4, LDB3, FXYD3, CEP112, SPRY4, CALB2, AKAP13, AFF4, COLEC10, UCHL1, PLIN4, BAG2, MARCO, UNC119B, IL20RA, PIAS1, OXCT1, CPT1A, BEX1, GABRA1, AADAC, TMEM255A, FYN, COLGALT2, PCDHB5, MDH2, C19orf81, PHF19, ALKBH4, CD68, CHRDL2, UCP1, SMIM15, NOSTRIN, C1orf54, ST3GAL6, XKRX, CRABP1, TMEM51, SPRY1, DENND2A, TMEM273, TKT, ALOX5AP, CD300LF, TLR2, C19orf47, ADH1B, HERC6, PGM2L1, PDCD1LG2, CFAP251, BTN3A2, CD226, SYNJ2, HOXC5, ELK4, USP31, RBM33, OSBP2, SYT1, THBS1, CORO1B, BMX, FRMD4B, ELAPOR1, ZEB2, CPSF4L, ZNF503, ZNF554, MAN2B2, BAMBI, TRPM6, B2M, TPMT, OGN, AP4E1, FASN, LY96, TLR1, MAK, ADGRL4, IL34, C12orf42, WSCD1, OAS3, OAS2, IGFBPL1, PEAR1, NICOL1, ADHFE1, FOLR2, S100A8, LHFPL1, JCHAIN, DLX3, NID1, PDF, ARRDC4, COMMD8, PPARGC1A, SRXN1, CKM, MMRN2, SEMA3C, C1orf162, NCF2, RARA, KRABD5, SOCS1, EPSTI1, FAM53A, IRAK2, TFEB, KAZALD1, F13A1, EFCAB9, MS4A6A, ORC6, HPS6, TTPA, AMOTL2, CASKIN1, TRHDE, HMGA2, REEP1, ZNF524, ANKRD44, C20orf173, SGMS2, RSPH4A, RUBCNL, AZIN2, ETV7, TRAK2, ATXN7L3B, ZSCAN1, UPP1, IRF8, RHOU, CADM4, ZBTB6, IRX6, RDH13, XK, NGEF, PKN3, RASAL2, RNF122, MED28, PIP4P2, EVA1C, NRP2, DDX60L, NT5DC3, CD14, ABCA5, GCC2, TRIL, SYN1, DGKG, C1orf21, APOBEC3A, ABCB1, UBQLN1, TMEM82, AMD1, ATP2B2, NEDD9, IGSF8, CRISPLD2, SAMHD1, GNG13, CCN5, NIM1K, GPM6B, IDH2, ISLR2, ANXA9, CFAP61, PLCG2, VAX2, UTS2R, RNF24, TLR7, NSUN7, A4GALT, COL14A1, THSD1, MNS1, GFY, LRP3, INPP5J, PPP1R3C, SLC37A2, CLIC2, ATF3, MYO7A, ZER1, APOBEC3G, PTPRC, LAIR1, GPR132, ACER2, HECA, GRID1, WFS1, VNN1, TFAP2A, DLK2, LAPTM4B, ZSCAN20, TENM2, GRIA1, LDLRAD3, AFG1L, ZNF414, GAB2, GBP2, NFATC4, RGS9, TRAPPC2, PCBP3, AFG2A, GDF15, ARHGAP25, MGAT5, BCL6B, ADCY10, SIGLEC1, SLC22A2, ETV5, KIF21B, SEMA6A, CYTH4, GPX8, TNFRSF1B, RNF141, SHROOM4, CCDC141, CLEC7A, NMB, ABI3BP, MXRA8, TEAD1, EHD4, COCH, LRRC3B, SCTR, COL8A2, CXCL10, NCF1, CMTM8, TBC1D4, KIF2A, CPXM1, ECT2L, CD180, GALNT16, MNMIP1, MBOAT1, UNC5B, GUCY1A2, BCHE, GPRASP3, B4GALNT3, LCP2, TMEM38A, SRFBP1, PPARGC1B, TSPAN15, GDF3, DNAI3, RBM24, PLEKHA5, PRSS48, NTRK3, CFAP210, SDC1, SMOC1, CNTFR, NOS1, PRKCA, HACD3, ITIH3, HK3, GFRAL, CKMT2, SCRG1, LRCH1, EPHA3, RGN, ZNF883, MAP7D1, RAB31, PAPLN, ARHGEF28, OXER1, ZNF550, ZDHHC24, CAMK2N1, PCDH10, VLDLR, ZMAT2, DYNC1I1, ENOX1, EVI2A, ZNF33A, PKD2, PCSK1N, MNDA, ENPP1, CYP26B1, ART4, NUDCD1, UBE2L6, RGS18, LAPTM5, SLC5A1, LPAR6, PSMB9, MSMP, CENPW, WAS, TMEM176B, RAB6B, CR2, LCP1, PCP4L1, CYTIP, ZNF518B, LPP, KCNA3, STING1, ZNF106, RAB41, ITM2C, TNFAIP8, HTR2B, TMEM163, PLA2G2D, MMP23B, PDK2, FAM184B, CPHXL, CREB1, KLK15, AIF1, TPM2, CDKN1A, KRT14, AGPAT4, CAPN10, SLC2A4, NBEAL1, KCNB1, PTCHD1, SLC44A1, CYP2S1, S100A14, MOB1B, ZNF275, AOC3, PLAU, HDAC9, SUSD6, MS4A4A, TSLIG3B, FGD5, C1orf198, SLC28A1, STAMBPL1, TENT5C, FZD3, MMP14, AHNAK, CD5L, FER, PLPPR4, HPSE2, ELK3, SLC51B, MICAL3, DNAJB5, BAALC, MEDAG, AGR2, RGS10, HCK, ITGAM, BMAL1, CLEC12A, TUB, GALNT10, APOBEC3C, LNPEP, HAVCR2, ZNF396, PRKAA2, SLC23A1, VWA5B2, TNK1, SIAH2, WWC2, ARHGAP30, NPL, VPS13A, PPM1H, HIF3A, FAM178B, ZNF536, UBXN8, SH3RF2, TRPV2, FHL1, MSR1, BLOC1S6, PDE4B, MED13L, ITM2A, MCFD2, ESF1, MALL, SNX22, DMRTA2, ETFDH, DRD1, CHRNA5, C1QA, ASAH1, BCL11A, ACSL1, FBXO16, FMNL3, SVIL, ARAP3, ANO1, EIF2AK2, MMP2, PLXDC2, ZNF845, COL16A1, GNB5, ZNF703, POU2F1, ENTPD2, ZNF704, DDX60, TNFRSF14, KIAA0040, CSDC2, LANCL1, OMD, HS3ST2, MYO1B, CRACDL, TACC1, FLT1, TMEM61, TSNAX, POU2AF3, SGTB, SLC25A41, PDE4D, AKT3, DUSP7, PDLIM4, TRHR, KLHL40, NUFIP2, SLITRK2, FN1, INPP5D, FGF2, MEGF10, KCNA5, PREX1, WDR86, ZNF462, GNGT2, EFCAB6, NUDT21, CHRNG, RASAL1, ADGRE1, NR5A2, CTSC, CD53, CDV3, FKBP14, PHACTR2, TFPT, PHEX, SLC13A4, APCDD1, CHMP6, ZIC5, PPY, AGPS, ACACB, TMED8, PKDCC, CPLX1, RGS1, POU1F1, WNT5B, GFPT1, LAMB1, GKN1, DCN, NR2C2, HOXC8, TBX3, RIOK3, FYB1, CHI3L1, FCER1G, FFAR2, OAS1, RPL32, MATCAP1, APOL6, NENF, LRRCC1, SLC4A4, PROX2, F2R, EIF4EBP1, NT5C1A, DOCK3, ABHD2, UGT8, TYRO3, MRAS, TCF23, S100A10, VWC2, EMID1, SULT4A1, SP3, GPR35, PLPP6, ANTXR1, LIF, TRPC6, SLCO2B1, SLURP2, GAL3ST3, DUSP10, PPA2, TGM5, TACSTD2, PARP8, PIH1D1, URB1, CAMKK1, PRMT8, GSKIP, AMOT, ZNF428, CAMKMT, SLC30A1, C16orf96, CLOCK, TMEM123, UHRF1, HOXA2, CPNE6, USH1G, CBFA2T3, IRAK3, CD4, NEFL, DLL4, WDR18, PRCP, HACD4, PTK7, LFNG, PIP5K1C, ZBTB41, PYGM, GULP1, WLS, PLS1, DNAJC15, TRIM56, GCLM, COQ8A, MBNL3, PCDHB14, SBSPON, SCARA3, KDM7A, STC1, FHL5, CASP5, HYAL3, RNASE4, NID2, SRL, SNCG, ENC1, C16orf89, PRDX4, CHIC1, PDLIM3, GFRA2, TEAD3, MAD2L1, LIPA, PDGFB, ZNF865, WNT2, RAB33A, RPS29, TMEM74, ISG20, COL28A1, SLC66A1, COXFA4L2, C1QB, ZBTB24, HEG1, PLEK, ZNF614, IQCK, RASGEF1C, CMTM4, EMP1, SLC1A1, INHBB, F2RL1, TP63, ATP2A3, ATP10D, FAM163A, FAM180A, CHD9, BIRC3, COL24A1, LPXN, HOXA11, FOXRED2, NACAD, ABCA3, VCAM1, DCAF7, TP53TG5, AIF1L, TNFRSF25, EMP2, CHMP5, SBSN, TICAM2, SPTBN2, KCNK3, MTG2, IFI44, LDLRAD4, HIF1AN, TMEM35A, MYC, IL36R, GYPC, C1QC, NOD2, PLEKHG5, TIE1, GNMT, P2RY13, ALDOC, CDH10, MEST, MB, IKZF1, ZNFX1, TSPAN8, CIART, RAP1GAP, NKIRAS2, RGP1, UMOD, COG6, GRM6, ITGA1, PLA2G7, KLHL4, FFAR4, FAM110D, RHBDL2, PARVG, ANOS1, CD300C, CD244, GRAMD1C, MYBPHL, ANGPTL5, ZNF24, ABCG2, ERG, RAD54L, KASH5, KCNE3, TMEM200C, NLRC5, ALDH4A1, AEN, GNAL, MATK, TLE2, RYR3, SMIM14, CLCA2, EFNA4, LIMS2, ANO3, PAPSS2, MEIS3, SNX27, LGR6, VGLL3, RASD2, HSPA12A, CLEC2B, DNAI1, MCOLN1, SCIN, MET, HHATL, MACROH2A2, FER1L5, NHERF2, PLEKHM3, PLVAP, ARL4D, F7, CIT, MYOZ3, TM7SF3, MKX, TESK1, PDGFC, TMEFF2, LYRM2, LSR, KRT7, ADAP2, MEIS2, TEX26, RSRC1, GMIP, SYTL1, CYSLTR2, ROGDI, TMEM17, SOX7, PKD1L1, RPL10A, STX17, ACTN3, SLC5A7, LACTB2, GPR176, BEGAIN, RBM42, SGTA, IGFBP4, MAN1A2, NALCN, RFTN2, SCN2B, FAM217B, TIPE2, FABP5, L3HYPDH, AURKAIP1, MCRIP2, CRMP1, POSTN, HPSE, SLC10A7, SOX10, TRPS1, CCND1, ZNHIT6, SRPX2, TRIM63, PLCB2, ROBO2, PTPRZ1, MLEC, PLCL2, ATP1B2, SUCNR1, CHRD, ALDH1A2, EFEMP1, PAPPA, CDH2, COL22A1, EIF3E, PDE2A, CRHBP, RYBP, DPP6, MCTP1, KCTD4, TLR4, CKLF, MS4A7, ZSCAN10, RAB39A, TGFA, CMKLR1, DSCAML1, CASR, RNGTT, ZBTB20, PIK3AP1, PITX2, SMAGP, LRFN3, KIRREL1, GJA5, ZBTB38, ZKSCAN8, OSR1, TACC2, BBOX1, TMEM200A, SLC43A2, HTR7, SMTNL2, SVIP, ADCY4, PKHD1L1, TRAF3, PTAFR, EN1, HPGDS, NUDT12, ATXN1, TAPBP, EPHX4, TNFSF9, PSMB8, GAL3ST1, G3BP1, IFT74, ABHD17C, LRFN4, GCSAML, SLC14A1, EXTL1, ADAMTSL4, SH3BP1, IL17B, MAL2, SYT5, CHL1, RUNX1T1, ETV1, DUOX2, ABHD8, TNFSF10, ENG, SLC7A3, DMPK, LAMA4, PDGFA, CAMK2A, GKN2, SOX2, CBX5, COL15A1, C1QL1, IL13RA2, IQSEC3, CHST3, SH3BP4, LRRC17, ARHGAP26, NEMF, IRX5, PDE4C, LRRC25, TAL1, FKBP10, ECI1, XRCC2, APOA4, TRIM21, ARHGAP27, TDRP, STX2, PGM2, FGF7, SLC35F2, HOXA10, CCL13, F3, SNX6, PDE1C, TPBG, N4BP3, FAM133A, GPR63, CA5B, HES6, MYH11, CD300LD, BCKDHA, CREBRF, CAVIN3, PEX26, TACC3, KATNAL2, BCL3, RDX, XAF1, EPHA1, PRKAA1, ZNF618, NTM, PPARG, MAPK11, GNA15, NRROS, NECAB2, NAV2, SLC45A1, GPR65, RAB22A, ICA1, EGLN3, HOXA3, FOXO6, UEVLD, GNG11, BTK, NHLRC2, DAB2, CXCL11, CDHR5, RPS6KA3, PRDM11, SPATA25, PHYHIP, PHIP, ADGRL3, FLT4, SMCR8, CP, SCN7A, EPM2A, NPC1L1, FZD9, ZBTB45, SLC35B4, DNAJB14, SOCS4, COL4A1, CD86, BMP6, ISOC2, ADAMTS1, CD40, PALD1, CPXM2, EPHB3, CHCHD7, ESPN, TTBK2, BARHL1, MYH14, ZBTB26, PLA2G4A, NFATC2, ITGA2, ALDH16A1, CDH6, IFT57, SLC25A23, SEZ6L2, EFNB3, TPM3, MAN1A1, SIX2, KIF3A, KCNA2, TC2N, ACKR4, DOCK2, IL6, FAM89B, EDA2R, ADGRL1, C20orf202, WTIP, DNAL1, FSIP1, VAC14, H1-10, CASP4, KLHDC8A, CYRIA, PARD3B, AIM2, RUNDC3B, RASAL3, PDLIM5, TFF2, DDX43, FGF12, SLC6A7, GJC1, CDH5, IFT70A, PLAAT4, RALB, SOX18, SPATA6L, CYP3A5, CCDC6, SOCS5, AQP10, AOAH, GCAT, RC3H2, ACTG2, NTNG2, MLLT6, HR, PYGO1, TBXA2R, RGS4, GAA, COL6A3, COL18A1, VPS13D, MTR, STXBP2, INSL4, CARD6, TMEM45A, HIP1, RAPGEF5, NME5, FAM43A, LRRC4C, ASB12, HSPG2, CPA3, L2HGDH, PLA2R1, ARID5A, IDO1, NSG1, GLUL, CNKSR2, PLAT, SPAG16, SLIT3, SYVN1, HSPA2, APOA1, CHRDL1, RCSD1, NPY1R, CD248, TPPP, ZFP3, HPS3, GK, RNASE6, CCDC181, ITGA3, SLC25A35, CRYBG3, AKAP11, CCL21, RUNX2, CX3CR1, MSC, AXDND1, ZNF81, FTH1, CREBL2, TMEM59L, SHF, TGFBR3L, DENND1B, COBL, ABCC8, TRIM36, GRAP, PI15, HLA-DPA1, APC2, CACNA1G, GPR180, ARHGAP22, RAB26, UBA7, PROSER2, CMKLR2, CPTP, CPAMD8, CTSF, DAGLB, ZFPM1, FLRT2, PFN1, MAP4K4, CALN1, TEX9, PACSIN2, DKK3, RASL10B, FXYD5, TMCO4, GABRB2, ASTN1, HPD, KLF15, MAP3K1, EVL, RNF115, NPAS4, TMCO2, INPP5F, WDR64, CXCR4, PHF20, EFCAB11, CD44, TNFSF13B, EHF, TRIM22, NMRK2, RASGRP3, SLC35G1, LNX1, AFF2, CNST, MOBP, EEF1B2, MAP3K2, SPTBN4, ARSG, NREP, ANGPT4, ATP1B1, VWA3B, PALM2AKAP2, WIPF3, MILR1, LRATD2, GPR142, RASD1, SLC29A4, ARHGAP4, ABCG4, ELMOD3, S100B, FOXD3, ADAM10, WWTR1, SMTN, BASP1, HPS5, TREM2, IL5, GTSE1, KLF7, RTN2, SYNE3, DENND2D, KCNQ4, PERP, SHTN1, SUOX, SLC35C1, PLEKHG4B, DYSF, GPR161, ABCG8, ZNF483, COTL1, BOC, CCPG1, DTNA, TBX2, NRXN2, FCGR2B, ATP11B, TMEM132E, KLHL9, RPTOR, CEP85L, TTYH3, TLR8, CACNA2D1, DKKL1, SNAI1, HYCC2, MAD1L1, TNFAIP2, HRH2, PDGFRA, GPR26, VWCE, TTN, LYZ, SYPL2, MYADM, NEK7, OPN3, EIF4EBP2, ARHGAP31, ITGA9, MEX3D, B3GALT1, PLA2G1B, IFTAP, PTPN4, GIPC3, CHODL, TGFB1I1, MTUS2, SEMA3F, AGMAT, ARL5B, GADD45GIP1, PIAS4, SAMD8, SPP1, TMEM44, FSD1L, LRRC32, KIF1A, PIP, NCS1, GIMAP4, SLMAP, IL1B, SLC6A15, CORO1A, MAP3K20, SCUBE1, SI, LRRIQ3, MEOX1, HECW2, PEX14, IFI44L, HDGFL3, MSLN, SHC2, PLA1A, OLFM3, TPM4, VSTM4, ACADS, INSYN1, TMEM240, LCOR, SIK3, CTSD, RASGRP2, SIL1, INHBA, WDR72, PDE5A, MGP, SLFN12, COL8A1, TRIB2, DPY19L4, TST, PTPRJ, CCDC38, ROCK2, RUFY2, TMEM45B, ZC3H3, TLL1, MYO1A, ZNF664, PLA2G3, MACROD1, JCAD, PRG4, NHS, EPOP, HTR4, LRFN1, ARHGDIB, DGKA, GNAQ, ADGRE5, MRTFA, ZNF772, IL12RB2, DOCK10, ZNF493, FRMPD1, MPC1, ELOVL2, RBM12B, LIPN, MT-ND1, HRCT1, SPNS2, PLXNA2, CPEB3, TMEM198, MARK1, FARP1, CLIP3, SLC47A1, FASTKD3, CDK6, VAV1, RPL37, BCAR3, SSH1, BOK, MX1, GIMAP8, PEBP4, IL1RN, CER1, DCP2, DNASE1L3, CAPN11, SLC16A10, ITGB2, DIAPH2, PIP5K1B, SMAD6, MEOX2, ITGA11, SH3PXD2A, SLC39A3, LYN, DSTYK, RENBP, SLC17A2, ITPR2, MCCC2, KRT9, OCLN, PTAR1, DEPDC1B, AP2A1, SATB1, NCOA7, MRPL55, CHST1, CDH13, STX7, EMCN, CREB3L2, ST8SIA4, VILL, PAX9, NXPH3, TMEM81, LUM, ACTN2, TRIM5, TEF, IRF2BP1, ALG14, AMDHD1, ZNF485, STUM, FAM135B, PALM, RPS6KA1, GYS1, SLC25A10, SAMD14, SLC38A1, HTR1B, MRTFB, ALDH1L1, OTULINL, PLEKHF1, PIGP, BMPR1B, ZNF334, MFSD12, KLK5, CFAP53, KIF26A, ERCC8, KMT2A, APOA2, FBP2, MAMSTR, PDZD8, IGSF3, ARL15, SLFN13, GABBR2, TOR4A, MYO6, FMOD, PTPN14, CPVL, SLC24A3, PCGF5, SOX6, PLEKHG1, FREM1, B4GALNT1, FOXD2, TMEM121, ABL2, RBPMS2, ARL4C, SERPINE2, MYO1G, RFX8, FGGY, AMZ1, ITPK1, IRX3, BMPR2, ARL5A, GARRE1, ELF5, EXOC3L1, USP37, MT-ND4L, EPX, PPDPFL, NQO1, CCR5, GPATCH2L, ADA2, VEGFA, YAP1, RMI1, ADTRP, SC5D, PGM5, PROS1, NDN, ARHGEF15, CTU1, MERTK, BICC1, IL6R, DIAPH1, NR2F2, SESN3, ALDOB, MYH7, JUND, KIAA1671, ZNF662, ENOSF1, LIPH, BCL2, UBE2S, WHRN, EPS8, OLR1, IL23A, ENPP6, CCDC34, SH3GL2, SCGB3A1, IFIT3, CSRP2, TBXAS1, NPR3, RUNDC3A, CLN6, IQSEC1, PROM1, FSTL3, ZEB1, ZSCAN12, CDK14, UGT1A9, SAV1, F11R, SCRN1, TM7SF2, MIOX, ZBTB39, FCRL5, HES1, S100A9, ADRA1B, MYLK, TMEM201, EEF1A1, FHL3, MICAL2, ALKAL2, RPS27L, CYBB, PTN, CRAT, SOD3, MTMR9, IGSF10, RNF169, ARMC5, TMEM87B, PGF, PTPRN, JPH1, CITED1, ATRN, GRAMD1B, EPHA2, STEAP2, LMO4, NEUROD1, CAMK2B, CACNA2D3, PIK3R5, EPDR1, NRXN1, NR2F6, ANGPT1, NOX4, KCTD20, SLC16A12, RLIM, DLK1, ZSCAN18, PTGS2, APOL4, AGPAT2, ERICH2, TTC39A, JAG1, CSN1S1, LMO2, KMO, CD52, RNF213, LXN, FCGR1A, VIT, WEE1, CRIP2, CPAP, PYCARD, LMBRD2, MPEG1, AMOTL1, EEF1A2, PCLO, AKAP12, SERP2, IFT80, PLAG1, GDF5, LY86, PTGFRN, FOXP2, FASLG, FAM131B, ADAMTSL5, EPM2AIP1, MTNR1B, CDH19, LASP1, PLK2, CMPK2, SLC9A9, YES1, RHBDF2, DSC2, DISC1, APOC3, TCF4, TMX1, CNGA1, TYMS, SLC35E4, NME7, RAB3A, MFNG, MAST3, MRC1, MRPS2, DBP, PNCK, SDF4, HMG20B, AQP1, EVA1A, RAB38, HMG20A, MT1X, NT5E, FABP2, LRRC74A, ACKR1, CYTL1, PLCE1, SH3BGRL2, SLC25A51, BTG2, USP13, LRP6, SH3GL3, PI16, CCL8, CEMIP

Column: 41422_2020_412_MOESM14_ESM.xlsx-Interaction_pairs_of_lung-Unnamed_2
Caption: Supplementary information, Table S5
Genes (151): TGFB2, KDR, VEGFA, ADRB2, ADORA2B, COL8A1, LAMC1, BTLA, PLD2, VEGFD, COPA, TEK, FGFR1, PDGFRB, COL6A6, CD74, CXCL12, COL1A1, CD6, FLT1, WNT2B, CD2, BTC, TNFRSF1A, TNFRSF10B, PODXL, ESAM, PLXNB1, LAMP1, NRG1, TNFSF12, NRP1, COL4A3, PDGFB, TNC, CD47, CD46, FGF7, JAM2, HGF, DPP4, CD44, SELL, FGF10, FLT4, COL27A1, COL4A2, TNFSF10, COL21A1, CLEC2B, CD226, JAM3, COL4A6, COL18A1, THBS1, COL14A1, SCGB3A1, COL5A2, TNFRSF1B, GRN, EFNB2, CD200, CADM1, NOTCH2, CD99, COL11A1, ALOX5, KIT, COL4A4, EPHA3, BDNF, CD28, NTF3, COL5A3, FAM3C, COL6A5, F10, ADCYAP1, LRP6, COL19A1, EGFR, CD96, TIMP1, NECTIN2, SELP, COL16A1, FLT3, EFNA5, COL4A1, GLRA2, FGFR4, TGFB1, COL5A1, COL3A1, KLRB1, SIRPA, FBN1, ICAM1, ANGPT2, TNFRSF13B, CDH1, WNT2, ROS1, ADIPOQ, GRIN2D, FN1, FGFR3, PLAUR, AXL, PVR, PDGFA, EPHA2, RSPO1, ERBB3, PDGFRA, CD48, LAMA3, FGFR2, IGF1, NCAM1, JAG1, COL6A2, FGF1, ADGRL1, TNFSF13, TNFRSF8, FGF2, CSF1R, COL12A1, DLL4, PECAM1, COL6A3, CSF1, NOTCH3, NOTCH1, VCAM1, COL1A2, COL4A5, TNFRSF10A, LTBR, MST1, PROS1, MERTK, ERBB4, MET, RSPO2, C3, NRP2, NECTIN1, EFNA1, CD55

Column: 41422_2020_412_MOESM14_ESM.xlsx-Interaction_pairs_of_lung-Unnamed_3
Caption: Supplementary information, Table S5
Genes (129): FGF9, BDNF, CD226, CD47, IL1A, FGFR3, VEGFC, CD244, MRC1, KLRG1, EPHA4, DLL4, PDGFD, FAS, CD38, XPR1, IGF1R, TNFSF10, DPP4, SEMA3C, LSR, VIPR2, SORT1, CLEC2D, SEMA4D, TGFA, CD200R1, EPHA7, CD83, HBEGF, MARCO, TGFBR3, NCAM1, SEMA3F, EPHA2, ARF1, TNFRSF1A, TNFSF13, NECTIN3, VEGFB, IL1RN, CD58, TNFRSF25, CD86, SEMA3A, FZD4, COPA, JAG1, BMP5, ADGRV1, FLT3LG, TNFRSF14, HGF, GAS6, TEK, PDGFC, ERBB4, IL15RA, BMP6, EFNA5, ENTPD1, ADGRE5, FGFR2, NOTCH3, NTRK3, NECTIN1, CD96, CD44, JAM3, FGF7, IL16, LGR6, LRP1, VIPR1, ESAM, LGR4, F11R, PDGFRB, SCGB3A1, FGFR4, NTRK2, TNFRSF10D, PGF, SLC7A1, PILRA, AXL, NOTCH2, ANGPT4, EPHB1, ALOX5AP, EPHB4, CD34, CKLF, APP, FLT1, CADM1, FGFR1, BTC, FLT4, CSF1, FAM3C, KITLG, MST1R, JAG2, GRN, CD177, SCTR, CD22, ANGPT1, EPHA3, KLRF1, RIPK1, ALCAM, NECTIN2, VEGFA, KDR, CXCR4, CD80, SIRPA, KL, SELL, CXCL12, NRG1, SIRPG, TGFB1, EPHA5, BMPR1A, PDGFRA, TNFSF8

Column: 41422_2020_412_MOESM14_ESM.xlsx-Interaction_pairs_of_ACE2_cell-Unnamed_2
Caption: Supplementary information, Table S5
Genes (122): TNFRSF1A, TNFSF13, CDH1, THBS1, CD44, COL12A1, CD28, CD160, TGFB1, TNFRSF8, FGFR3, COL19A1, LAMC1, COL4A3, PLAUR, FGF1, CD40, EPHA2, ADGRG5, BDNF, COL6A6, CD99, COL4A2, ADORA2B, SIRPA, BTC, BTLA, CD47, COPA, COL11A1, NECTIN2, COL24A1, CD46, F10, COL5A1, ESAM, PROS1, CD6, COL4A1, FBN1, PLD2, ERBB3, CADM1, TGFB2, NRP1, COL4A6, ROS1, TEK, FAM3C, FGF7, PVR, EGFR, IL15, NRP2, NRG3, COL8A1, COL4A5, FLT3, FN1, PODXL, IGF1, KIT, CD226, CD48, NRG1, COL6A2, MET, C3, COL5A2, COL21A1, NCAM1, NECTIN1, PECAM1, FLT1, EFNB2, NOTCH1, ALOX5, TNFRSF10B, NGFR, ADIPOQ, EFNA1, ADCYAP1, FGFR2, COL14A1, GLRA2, HGF, ICAM1, GFRAL, EPOR, ADRB2, RLN3, COL9A1, LAMA3, ERBB4, PLXNB1, EFNA5, TNFSF10, COL4A4, CD74, KLRB1, GRIN2D, JAG1, CD96, AXL, CD55, TNFRSF1B, GRN, LRP6, CSF1R, TFRC, TNFRSF17, CD2, TNFRSF13B, MERTK, ANGPT2, EPHA3, FGFR1, PDGFB, LAMP1, ADGRL1, VEGFA, JAM2
